Paper: PMC6156194
Source: Rummagene, which extracts columns of genes from supplementary tables. Genes are given as human symbols even where the study used another organism, and not in the table's order.

Column: mbo004184066sd1.xlsx-Dataset_S1E-Unnamed_3
Genes (35): ADAM29, ATAD2, BRDT, CAGE1, CBLL2, CCDC110, CCNA1, CEP290, CIMAP1A, COX6B2, CT45A1, CT83, CTCFL, DPPA2, FTHL17, GOLGA6L2, IGSF11, LIPI, LUZP4, MAGEC1, NUF2, PAGE5, RGS22, RHOXF2, ROPN1, SAGE1, SLCO6A1, SPACA3, SPAG1, SPO11, SYCE1, SYCP1, TAF7L, TMEM108, TPTE
